Paper: PMC7825620
Source: Rummagene, which extracts columns of genes from supplementary tables. Genes are given as human symbols even where the study used another organism, and not in the table's order.

Column: foods-10-00104.nxml--Upstream_Regulator
Caption: WB myopathy might be linked to selection for performance (high FE) in PedM broilers. **Table 4**  Upstream regulators that were predicted to be activated (+) or inhibited (--) in wooden breast myopathy (WB) proteomics (from Kuttappan et al. [2]) with the resulting prediction when the FE proteomics dataset from high and low feed efficiency (FE) Pedigree Broilers males [11] was overlaid on the WB upstream regulator network. The designation ‘no’ indicates that no prediction was made with the FE overlay (projection of FE dataset onto WB myopathy dataset)RICTORPPARGC1αAHRARNTESRRG
Genes (5): ANGPT2 EGFR NFE2L2 TGFB1 XBP1
